Paper: PMC5566971
Gene lists read by software from the paper's tables and supplementary files (Rummagene). Names were converted to human gene symbols, whatever the organism studied; row order is not kept.

Column: fphar-08-00540.nxml--Gene
Caption: Table **5**  The 18 differentially expressed genes in A549 and NCI-H1299 cell linesCHAC1HIST1H2ACMAP2NFAT5ZNF224CHD2SNAP25PTCH1CLTBNUDT15POLR2KLAS1LCCT3C16orf53PAQR4SAC3D1STRA13
Genes (16): CCT3, CHAC1, CHD2, CLTB, H2AC6, LAS1L, MAP2, NFAT5, NUDT15, PAGR1, PAQR4, POLR2K, PTCH1, SAC3D1, SNAP25, ZNF224

Column: fphar-08-00540.nxml--Gene_1
Caption: Table **5**  The 18 differentially expressed genes in A549 and NCI-H1299 cell linesCHAC1HIST1H2ACMAP2NFAT5ZNF224CHD2SNAP25PTCH1CLTBNUDT15POLR2KLAS1LCCT3C16orf53PAQR4SAC3D1STRA13
Genes (26): AGR2, AKT3, ALOX15B, ARL6IP5, BCL2L15, CIP2A, CREB3L2, DLC1, FGFR1, GLRX, GPC3, GPNMB, GSTP1, KLHL7, KNL1, KRT7, MPG, MSH6, PDPN, PLAUR, RALB, RBBP4, SDHB, SMURF2, TSPO, VEGFA

Column: fphar-08-00540.nxml--Gene_2
Caption: Table **5**  The 18 differentially expressed genes in A549 and NCI-H1299 cell linesCHAC1HIST1H2ACMAP2NFAT5ZNF224CHD2SNAP25PTCH1CLTBNUDT15POLR2KLAS1LCCT3C16orf53PAQR4SAC3D1STRA13
Genes (30): AGPAT2, ARHGDIB, ARPC2, ASPH, B4GALNT3, BIRC5, CA13, CCND2, CCND3, CLDN2, EGR1, EIF4A2, EIF4E, ID4, IGF1R, IGFBP2, IGFBP5, MAD2L1, MMP7, MS4A1, MUC1, PA2G4, PCNA, RBP1, RET, RUNX2, TMPO, TMPRSS2, TNK2, WNT2B
